Paper: PMC7681983
Gene lists read by software from the paper's tables and supplementary files (Rummagene). Names were converted to human gene symbols, whatever the organism studied; row order is not kept.

Column: 12864_2020_7196_MOESM6_ESM.xlsx-SG_Pfam-KO_name
Caption: we wanted to identify the motifs/domains present. A Pfam database assigned domains to 558 (**6**)  Additional file 6: Table S5. Proteins with interesting functions annotated to Pfam and Nr database
Genes (7): CHID1, LRP2, CTSL, TMPRSS9, MCFD2, FKBP14, FTH1

Column: 12864_2020_7196_MOESM2_ESM.xlsx-SG-KO_name
Caption: as the pathogenic effectors are fast-evolving and known to occur in expanded gene families [**2**]  Additional file 2: Table S1. Annotation summary of potential effector proteins
Genes (24): NPC2, APOD, GNS, CTSB, LRP2, CHID1, PDIA5, GRHPR, CTSL, FKBP14, QPCT, FTH1, CHST11, SOD1, LYZ, NAXD, WIF1, TMPRSS9, PGLYRP1, LRPAP1, GAS1, MCFD2, CRYAB, EOGT
